Paper: PMC4989538
Gene lists read by software from the paper's tables and supplementary files (Rummagene). Names were converted to human gene symbols, whatever the organism studied; row order is not kept.

Column: 12900_2016_Article_63.nxml--S_No
Caption: DHRR.31, which resulted in 29,671 compounds. These compounds were subjected to glide docking against PfM1**8**  Molecular Docking Results for known inhibitors (AID1822) against PfM18AAPC1C2C3C4C5C6C7C8C9C10
Genes (8): C12orf57 C2 C3 C4A C5 C6 C7 C9
